Paper: PMC5838968
Source: Rummagene, which extracts columns of genes from supplementary tables. Genes are given as human symbols even where the study used another organism, and not in the table's order.

Column: 41431_2017_60_MOESM1_ESM.docx-0-Table_S1_-_MOMA_heart_panel_v1_75_genes
Caption: (115 genes). For a full list of genes sequenced, see http://moma.dk/genetic-analysis or Supplemental Table **S1**  Supplemental File
Genes (71): ABCC9 ACTA2 ACTC1 ACTN2 AKAP9 ANK2 APOB CACNA1C CACNB2 CALM1 CALR3 CASQ2 CAV3 CSRP3 CTF1 DES DSC2 DSG2 DSP DTNA EYA4 FBN1 FKTN GJA5 GLA GPD1L JPH2 JUP KCNA5 KCNE1 KCNE2 KCNH2 KCNJ2 KCNQ1 KCNQ4 LAMP2 LDB3 LDLR LMNA MYBPC3 MYH6 MYH7 MYL2 MYL3 MYOZ2 NEXN NPPA PCSK9 PKP2 PLN PRKAG2 RBM20 RYR2 SCN1B SCN4B SCN5A SGCD SLC25A4 SNTA1 TCAP TGFB3 TGFBR2 TMEM43 TMPO TNNC1 TNNI3 TNNT2 TPM1 TTN TTR VCL

Column: 41431_2017_60_MOESM1_ESM.docx-1-Table_S2_-_MOMA_Heart_panel_v2_115_genes
Caption: (115 genes). For a full list of genes sequenced, see http://moma.dk/genetic-analysis or Supplemental Table **S1**  Supplemental File
Genes (41): ANKRD1 BAG3 CACNA2D1 CALM2 CALM3 CRYAB DMD EMD FBN2 FHL1 FXN GATA4 HCN4 ILK KCND3 KCNE3 KCNE5 KCNJ5 KCNJ8 KLF10 LAMA4 MYLK2 MYOM1 MYPN NEBL NKX2-5 NOTCH1 PDLIM3 PSEN1 PSEN2 PTPN11 RAF1 RANGRF SCN3B SLC8A1 SMAD3 TBX1 TBX5 TGFBR1 TRDN TXNRD2
